Paper: PMC11749476
Source: Rummagene, which extracts columns of genes from supplementary tables. Genes are given as human symbols even where the study used another organism, and not in the table's order.

Column: lnad022_suppl_Supplementary_Tables.xlsx-S1-Table_S1_The_affinity_score_of_genes_encoding_secreted_proteins_across_Homo_sapiens_Macaca_fascicularis_Mus_musculus_and_Rattus_norvegicus
Genes (631): A1BG, A2ML1, AADACL2, AHSG, AIMP1, AKR1B10, ALB, ALCAM, AMBN, AMBP, AMELX, AMH, AMN, AMTN, AMY1A, AMY1B, AMY1C, AMY2A, AMY2B, ANG, ANGPT1, ANGPT2, ANGPT4, ANGPTL1, ANGPTL2, ANGPTL3, ANGPTL4, ANGPTL5, ANGPTL6, ANGPTL7, ANTXR2, ANXA1, ANXA2, AOAH, AOC1, APC2, APCS, APELA, APOA1, APOA2, APOA4, APOA5, APOB, APOC1, APOC2, APOC4, APOD, APOE, APOF, APOH, APOL4, APOM, APOO, APP, ARSF, ARSI, ARSJ, ARSK, ART5, ARTN, CENPS-CORT, CILP, CILP2, CORIN, CP, CPA1, CPA2, CPA3, CPA4, CPA5, CPA6, CPAMD8, CPB1, CPE, CSNK2B, CTF1, CTHRC1, CTRB2, CTSB, CTSL, CTSO, CTSS, CX3CL1, CXADR, CXCL1, CXCL10, CXCL11, CXCL12, CXCL13, CXCL14, CXCL16, CXCL17, CXCL5, CXCL6, CXCL8, CXCL9, CYB5D2, DCLRE1B, DEAF1, DEF6, DEFA1, DEFA1B, DEFA3, DEFA5, DEFA6, DEFB1, DEFB103A, DEFB104A, DEFB104B, DEFB105A, DEFB105B, DEFB106A, DEFB106B, DEFB107A, DEFB107B, DEFB108B, DEFB110, DEFB113, DEFB114, DEFB115, DEFB116, DEFB118, DEFB121, DEFB123, DEFB125, DEFB127, DEFB128, DEFB129, DEFB130A, DEFB131B, DEFB132, DEFB134, DEFB135, DEFB136, DHH, DHRS13, DHRS7C, ECM1, ECM2, EDA, EDDM3A, EDDM3B, EDIL3, EDN1, EDN2, EDN3, EFEMP1, EFEMP2, EFNA1, EGFL6, EGFL7, EGFLAM, EGFR, FAM180A, FAM180B, FAM20A, FAM20C, FAM24A, FAM3A, FAM3C, FAM3D, FBLN1, FBLN2, FBLN5, FBLN7, FBN1, FBN2, FBN3, FCAR, FCER2, FCGBP, FCGR3A, FCGR3B, FCN1, FCN3, FDCSP, FETUB, FGB, FGF1, FGF10, FGF16, FGF18, FGF19, FGF2, FGF20, FGF21, FGF22, FGF23, FGF3, FGF4, FGF5, FGF6, FGF7, FGF8, FGF9, FGFBP1, FGFBP2, FGFBP3, FGFR2, FGFR3, FGFR4, FGG, FGL1, FGL2, FJX1, FKRP, FLRT1, FLRT2, FLRT3, FLT1, FLT4, FMOD, FN1, FNDC1, FNDC4, FNDC5, FNDC7, FOLH1, FREM1, FREM3, FRZB, FSHB, FST, FSTL1, FSTL3, FSTL4, FSTL5, GNPTG, GNRH1, GNRH2, GP2, GPC1, GPC2, GPC4, GPC5, GPC6, GPHA2, GPHB5, GPI, GPLD1, GPX3, GPX5, GPX6, GPX7, GREM1, GREM2, GRN, GRP, GSDMD, GSN, GUCA2A, GUCA2B, HLA-E, HLA-G, HMCN1, HNRNPA2B1, HP, HPR, HPSE, HPSE2, HPX, HRG, HSD11B1L, HSP90AB1, HSPA1A, IFNA10, IFNA21, IFNA4, IFNA6, IFNA7, IFNA8, IFNAR2, IFNB1, IFNG, IFNK, IFNL1, IFNL2, IFNL3, IFNW1, IGF1, IGF2, IGFALS, IGFBP1, IGFBP2, IGFBP3, IGFBP4, IGFBP5, IGFBP6, IGFBP7, IGFBPL1, IGFL1, IGFL3, IGFL4, IGLL1, IGLL5, IGLON5, IGSF1, IGSF10, IHH, IL10, IL11, IL11RA, IL12A, IL12B, IL13, IL15, IL15RA, IL16, IL17A, IL17B, IL17C, IL17D, IL17F, IL17RA, IL17RB, IL17RE, IL18, IL18BP, IL19, IL1A, IL1B, IL1R1, IL1R2, IL1RAP, IL1RN, IL2, IL20, IL21, IL22, IL22RA2, IL24, IL25, IL26, IL27, IL3, IL31, IL33, IL33R, IL34, IL36A, IL36B, IL36G, IL36RN, IL37, IL38, IL4, IL4I1, IL4R, IL5, IL6, IL6R, IL6ST, IL7, IL7R, IL9, IL9R, ISG15, ISLR, ISM1, ISM2, ITFG1, ITGBL1, ITIH1, ITIH2, ITIH3, ITIH4, ITIH5, ITIH6, ITLN1, ITLN2, ITM2B, IZUMO4, JAM3, KAZALD1, KCP, KDR, KERA, LTA, LTBP1, LTBP2, LTBP3, LTBP4, LTF, LUM, LUZP2, LY6G5B, LY6G5C, LY6K, LY86, LY96, LYG1, LYG2, LYPD6, LYPD8, LYZ, LYZL1, LYZL2, LYZL4, LYZL6, MAMDC2, MAN2B2, MANF, MAPT, MASP1, MASP2, MATN1, MATN2, MATN3, MATN4, MBL2, MEPE, MET, METRN, METRNL, MTCL2, MUC1, MUC13, MUC15, MUC20, MUC3A, MUC4, MUC5AC, MUC5B, MUC6, MUC7, MUCL1, NXPE1, NXPE4, NXPH1, NXPH2, NXPH3, NXPH4, NYX, POMC, PON1, PON3, PROC, PROK1, PROK2, PROS1, PROZ, PSORS1C2, PSPN, RAET1E, RAET1G, REG1A, REG1B, REG3A, REG3G, REG4, RELN, REN, RETNLB, RNASE3, RNASE6, RNASE7, RNASE9, RNASET2, S100A12, S100A13, S100A4, S100A8, S100A9, SAA1, SAA2, SAA4, SBSN, SBSPON, SCG2, SCG3, SCG5, SCGB1A1, SCGB1C1, SCGB1C2, SCGB1D1, SCGB1D2, SCGB1D4, SCGB2A1, SCGB3A1, SCGB3A2, SCGN, SCN1B, SCPEP1, SCRG1, SCT, SCUBE1, SCUBE2, SCUBE3, SDC1, SDC4, SDCBP, SDF2, SELP, SEMA3A, SEMA3B, SEMA3C, SEMA3D, SEMA3E, SEMA3F, SEMA3G, SEMG1, SEMG2, SLURP1, SOD3, SORL1, SOST, SOSTDC1, SPACA3, SPACA5, SPACA5B, SPACA7, SPAG11A, SPAG11B, SPARC, SPARCL1, SPATA20, SPATA6, SPINK1, SPINK13, SPINK14, SPINK2, SPINK4, SPINK5, SPINK6, SPINK7, SPINK8, SPINK9, SPINT1, SPINT3, SPINT4, SPMIP8, SPN, SPOCK1, SPOCK2, SPOCK3, SPON1, SPON2, SPP1, SPP2, SPX, SRGN, SRPX2, SSC4D, SSC5D, SST, ST3GAL1, ST3GAL2, ST3GAL3, ST3GAL4, ST6GAL1, SUSD4, SVEP1, TAC1, TAC3, TBCEL, TECTA, TECTB, TEK, TEX101, TF, TFF1, TFF2, TFF3, TFPI, TFPI2, TFRC, TG, TGFA, TGFB1, TGFB2, TGFB3, TGFBI, TGFBR3, TGM2, THBS1, THBS4, THEM6, THNSL2, THPO, THSD1, THSD4, THSD7A, TLL1, TLL2, TMEFF2, TMEM25, TMEM98, TMPRSS11D, TMPRSS11E, TMPRSS2, TMPRSS3, TMPRSS4, TNC, TNF, TNFRSF11B, TNFRSF18, TNFRSF1A, TNFRSF1B, TNFRSF25, TNFRSF6B, TNFSF10, TNFSF11, TNFSF12, TNFSF13B, TNFSF14, TNFSF15, TNN, TNR, TNXB, TOR2A, TPSAB1, TPSB2, TPSD1, TREM1, TREM2, TRH, TSHB, TSKU, TSPEAR, TUB, TUFT1, TULP1, TULP2, TULP3, XYLT1, YBX1, ZBED3, ZNF346, ZPBP, ZPBP2, ZPLD1

Column: lnad022_suppl_Supplementary_Tables.xlsx-S1-Unnamed_3
Genes (247): A1BG, AKR1B10, ALB, AMBP, AMELX, AMH, AMN, AMY2A, ANG, ANGPT2, ANGPTL1, ANGPTL2, ANGPTL3, ANGPTL4, ANGPTL5, ANGPTL6, ANGPTL7, ANXA1, APC2, APOA1, APOA2, APOA4, APOA5, APOC2, APOC4, APOD, APOE, APOH, APOO, APP, ARSF, ARTN, CILP2, CPA5, CPAMD8, CPE, CTF1, CTRB2, CTSB, CTSL, CX3CL1, CXCL16, CXCL17, CXCL5, CXCL8, DEF6, DEFA5, DEFB1, DEFB105A, DEFB107A, DEFB118, DEFB125, DEFB128, DEFB129, DEFB132, DHH, DHRS13, DHRS7C, ECM2, EDA, EDN1, EDN2, EFEMP1, EGFL6, EGFL7, FAM20A, FAM3A, FBLN1, FBLN2, FBN3, FCAR, FCER2, FCGBP, FCN1, FGF16, FGF21, FGF22, FGF4, FGF7, FGF9, FGFBP3, FGFR4, FGL2, FJX1, FKRP, FLRT1, FLT1, FLT4, FNDC4, FREM1, FSHB, FSTL1, FSTL3, GNPTG, GP2, GPC1, GPC4, GPC5, GPC6, GPI, GPLD1, GPX3, GPX5, GRP, GSDMD, HMCN1, HP, HPSE2, HSD11B1L, IFNA21, IFNA4, IFNA6, IFNA8, IFNB1, IFNG, IFNK, IFNL1, IFNL2, IFNL3, IFNW1, IGFALS, IGFBP4, IGFBPL1, IGFL1, IGFL3, IGLL1, IGLL5, IGLON5, IGSF1, IL10, IL11, IL11RA, IL12A, IL12B, IL13, IL16, IL17C, IL17RE, IL18, IL1A, IL1B, IL1RN, IL2, IL27, IL33, IL34, IL4I1, IL4R, IL5, IL6, IL6R, IL7R, IL9R, ISLR, ISM2, ITFG1, ITGBL1, ITIH5, ITIH6, ITM2B, IZUMO4, JCHAIN, LTBP4, LYZ, LYZL1, MAMDC2, MAPT, MASP1, MATN1, MATN3, MATN4, MBL2, METRN, METRNL, MUC15, MUC3A, MUC4, MUC5B, MUC7, NAXE, NXPE4, NXPH3, NYX, POMC, PROZ, PSPN, REN, RNASE3, S100A12, S100A8, S100A9, SAA1, SAA4, SBSN, SCG2, SCGB1D1, SCN1B, SCPEP1, SDC1, SDCBP, SDF2, SEMA3A, SEMG2, SORL1, SOST, SOSTDC1, SPACA3, SPACA5, SPATA20, SPINK4, SPMIP8, SPN, SPP2, SRPX2, SSC4D, SSC5D, SST, ST3GAL2, ST3GAL3, ST3GAL4, SVEP1, TBCEL, TECTA, TEK, TGFB1, THSD1, TMEM25, TMEM98, TMPRSS4, TNC, TNF, TNFRSF18, TNFSF10, TNFSF11, TNFSF12, TNFSF13B, TNFSF15, TOR2A, TPSAB1, TPSB2, TSPEAR, TULP2, TULP3, XYLT1, ZBED3, ZNF346, ZPLD1
